Paper: PMC5040452
Gene lists read by software from the paper's tables and supplementary files (Rummagene). Names were converted to human gene symbols, whatever the organism studied; row order is not kept.

Column: pone.0157237.s009.docx-0-2
Caption: to up- and down-regulated genes in early and late time points are given in **S2 Table**  EASE scores for affected GO terms in early and late time points post heat stress.(DOCX)  Click here for additional data file
Genes (48): PRPS2, WIPF2, TNK2, TRIM15, OC90, ITGB6, KRT35, MYLK4, GPX8, SESTD1, CEP68, RHCG, FKBP10, GDF7, AVPR2, LRIT2, BTN2A1, FBXO22, AMH, ADGRA1, CAMK1G, RNF222, IREB2, IGFBP5, PTPN5, KRT8, COL4A1, WIPI2, SYNJ1, KCNJ9, NPTX1, ABCD3, LRIG3, DDAH1, HCN3, NPRL3, CHODL, PNLIPRP2, C1D, EPYC, NECAB2, POGLUT2, TAGLN3, NCAM1, LAMA4, TMEM72, CABP2, OR8G5

Column: pone.0157237.s008.docx-0-2
Caption: all the heat shock protein and apoptotic gene family are provided as supplementary information (**S1 Table**)  Candidate target and reference genes evaluated in this study with primer sequences and annealing temperature (Ta).(DOCX)  Click here for additional data file
Genes (47): ARID5A, CNP, CNPY4, RSPRY1, SOX4, PUM3, TSPO, CSRNP1, GPR137, TAX1BP3, CDC42EP2, VCF1, KLHDC10, IL20RA, SENP3, HSPB8, ZBTB48, MTF2, SQSTM1, BRI3, PIM1, PSMC2, GDI1, G3BP1, TXNDC17, LAMTOR5, DLGAP4, DNAJB2, NAGA, FUS, PFKFB3, NCAPH2, SCOC, ENDOD1, SEC61A1, ATP6V1H, MRPL55, POMT2, ARMC6, CD320, MRPS12, SACM1L, PMM1, RIDA, SLC26A11, PTPN6, TENT5A
